Source: Rummagene, which extracts columns of genes from supplementary tables. Genes are given as human symbols even where the study used another organism, and not in the table's order.

Genes (64): ABAT, ABCA1, AR, ARRDC1, ATP6V1B2, BCR, CACNA1A, CAND1, CNR2, CYSLTR1, CYTH2, DCAF12, DCUN1D1, DCUN1D2, DCUN1D3, DCUN1D4, DCUN1D5, DST, ENOX2, GLRA1, GLRB, GPR35, GPT, GRIK2, GRIN2B, HSD17B1, HTR6, IGF1R, ITGAV, ITPR2, KCNMB2, KCNN4, MADD, MAPK12, MMP14, NAE1, NEDD4, NEDD8, NMRAL1, OTUD7A, OXTR, PDGFA, PROC, RNF11, RXRA, SIRT2, STAM2, TNKS, UBE2D2, UBE2D3, UBE2E1, UBE2F, UBE2M, UBE2Q2, UBE2T, UBE2V2, UBXN1, USP1, USP12, USP19, USP30, USP34, USP35, WBP2
Column: mmc4.xlsx-siRNA_List-Unnamed_0
Caption: Multimedia component 4

Paper: PMC9482114
